Source: Rummagene, which extracts columns of genes from supplementary tables. Genes are given as human symbols even where the study used another organism, and not in the table's order.

Genes (11): ATF4, ATF6, CDKN1A, CDKN1B, DDIT3, EIF2AK3, GAPDH, HPRT1, P2RX7, P2RY2, PCNA
Column: pone.0077507.nxml--Unnamed_0
Caption: 15µl containing 7.5µl of 2x SsoFast™ EvaGreen® Supermix (Biorad) and 200nM primer pairs (see **Table 1**)  Oligonucleotides used to perform qPCRKeratin 1Keratin 10Keratin 16Keratin 5Keratin 14FilaggrinInvolucrinGAPDHTransglutaminase 1PCNACDKN1BCDKN1AEIF2AK3ATF4DDIT3P2RX7P2RY218SHPRTATF6DNAJ

Paper: PMC3792032
